Source: Rummagene, which extracts columns of genes from supplementary tables. Genes are given as human symbols even where the study used another organism, and not in the table's order.

Genes (69): HTR6, RSAD2, STOM, PBX3, PML, ADA, OTOF, ANXA9, MX1, SERPING1, EXTL2, ZNF674, DUSP5, LY6E, TRIAP1, DOLK, CDKN1A, IFI35, ZNF672, GAS2, ZNF213, KANTR, CDC42EP2, CPNE7, ANKRD22, TMEM229B, PARP12, MADD, SAMD4A, MOB3C, CRY2, ASPHD2, ABI3, PDXDC1, SIGLEC1, CXCR3, HERC6, ACP2, KLHDC7B, CCL2, HES4, SMTNL1, WARS1, PAPSS1, SNX20, ACOT7, ABHD12B, SLC38A12, LGALS3BP, ZCWPW2, LRRC61, ATF3, ARRB1, IFITM3, GBP4, SRC, C3, PMM2, CYP4F22, NPIPB4, HES1, UBE2V1, ISG15, ZNF273, IFI6, CNP, SOCS6, MICB, BBS4
Column: Table_1.DOCX-1-Ensembl_ID; Table_1.DOCX-1-HGNC
Caption: across clinical parameters for responders, while the effect was lower among the non-responders (see **Supplementary Table S1**)  Click here for additional data file

Genes (9): CXCL9, MMP3, ICAM1, VEGFA, CXCL10, CRP, MMP9, CCL8, IL6
Column: fmed-10-1146353.nxml--Unnamed_0
Caption: 17 proteins in serum of responders, while no significant changes were observed in non-responders (**Table 3**)  Protein levels significantly altered during MTX treatment. Some proteins were measured using multiple separate methodsIL-6CRPSAACXCL10CXCL9CCL23 (MPIF-1)MMP-9E-SelectinMCP-2VEGFMMP-3ICAM-1VCAM-1

Paper: PMC10084884
